Paper: PMC11229976
Gene lists read by software from the paper's tables and supplementary files (Rummagene). Names were converted to human gene symbols, whatever the organism studied; row order is not kept.

Column: WJD-15-1051.nxml-Table_1-MODY
Genes (18): ABCC8, EIF2B1, GATA6, GLIS3, HNF1B, IER3IP1, INS, INSC, KCNJ11, NEUROD1, NEUROG3, PAX6, PDX1, PLAGL1, PTF1A, RFX6, YIPF5, ZFP57
